Paper: PMC5423105
Source: Rummagene, which extracts columns of genes from supplementary tables. Genes are given as human symbols even where the study used another organism, and not in the table's order.

Column: cdd201710x1.docx-1-Target
Caption: Click here for additional data file
Genes (9): F3 FOXA1 GAPDH GATA3 HBEGF IGFBP3 IL1B KRT13 UPK2

Column: cdd201710x15.xlsx-Sheet1-P63_Peaks_24_h_Control
Caption: Click here for additional data file
Genes (1153): ABCB9 ABCD2 ABHD4 ABHD5 ABR ACAA1 ACBD5 ACKR4 ACO1 ACP4 ACSL1 ACTL7B ACTR2 ACVR1B ADAM32 ADAM7 ADAMTS1 ADAMTS3 ADAP1 ADAT2 ADCY10 ADD1 ADGRA3 ADGRE1 ADGRF3 ADGRL2 ADH7 ADIRF ADRA1B AFDN AFF3 AFG2A AFTPH AGA AGO2 AGPAT4 AGR3 AJUBA AKAP11 AKIRIN2 AKT1S1 ALDH16A1 ALG10B ALPK2 AMBRA1 AMD1 AMPD3 ANGPT1 ANKDD1A ANKDD1B ANKRD29 ANKRD31 ANKRD33B ANO3 ANTXR1 ANXA3 AP1AR AP2A1 AP2B1 AP4S1 APEX1 ARFIP1 ARHGAP17 ARHGAP25 ARHGEF12 ARHGEF26 ARHGEF5 ARID3B ARL4A ARL6IP1 ART3 ASAP2 ASIC2 ASS1 ATAD2B ATF7IP ATG5 ATL1 ATL2 ATP2A2 ATP2C1 ATP2C2 ATP5MC2 ATP8B1 ATXN7L1 AUTS2 AXIN1 B3GALT2 BAZ1A BAZ2A BBOX1 BCAS1 BCAS2 BCL10 BCL2L12 BCR BEND5 BET1 BHLHE40 BICD2 BMAL1 BMP10 BMP4 BMP5 BMPR2 BPGM BRINP2 BTG4 BUD13 C18orf54 C19orf73 C19orf84 C1D C1QL1 C1orf21 C4orf51 C5orf22 C6orf132 C6orf58 C7orf33 CA12 CAB39 CABCOCO1 CACNG6 CADM1 CALCRL CALU CAMK1D CAPN12 CAPN13 CARMIL1 CASP7 CBFB CBLB CBLN2 CC2D1B CCBE1 CCDC138 CCDC158 CCDC190 CCDC3 CCDC34 CCDC59 CCDC6 CCDC81 CCL24 CCL26 CCL3L3 CCL4 CCL4L2 CCN6 CCND2 CCND3 CCNJL CCNL1 CD160 CD177 CD180 CD226 CD24 CD28 CD300LD CD36 CD44 CD46 CD48 CD55 CD70 CD84 CD86 CD93 CD99L2 CDC123 CDC14C CDC42EP5 CDC42SE2 CDC7 CDCA7 CDH1 CDH12 CDH2 CDH20 CDH6 CDH9 CDK1 CDK15 CDK19 CDKN1B CDKN3 CELF2 CELSR1 CENPW CEP68 CEP85L CES2 CES3 CES4A CFAP206 CHAC2 CHAMP1 CHD1 CHD8 CHD9 CHIC2 CHL1 CHMP2B CHMP4C CHN1 CHRAC1 CHRM2 CHST7 CLCC1 CLDN12 CLDND2 CLEC11A CLK3 CLN8 CLSTN1 CLTA CLYBL CNOT3 CNOT6L CNTN3 CNTN4 COL10A1 COL21A1 COL4A1 COL4A4 COL9A1 COLEC10 CPA6 CPEB3 CPNE8 CREB1 CRTAM CRYBA1 CSF1R CSGALNACT1 CSMD1 CSNK1E CSNK1G3 CSNK2A3 CSPG4 CTNNA1 CTNNBL1 CTSB CTTNBP2NL CTU1 CUBN CWF19L2 CYCS CYP24A1 CYRIA CYTH3 DAB1 DAD1 DAPP1 DAW1 DCTN6 DCUN1D5 DDX10 DDX25 DDX60 DEFB1 DENND2B DGKB DHFR2 DHRS2 DHX36 DIP2B DKK2 DLG1 DLX2 DMRT2 DNAAF10 DNAAF3 DNAJB6 DNAJB7 DNAJC15 DNAJC3 DNM3 DOCK7 DOCK9 DOK6 DPP9 DPYSL3 DRAM1 DSE DSP DUOXA1 DUSP10 DUSP5 DUSP6 DYNAP EAF2 EBF2 EBLN2 EEF2K EFEMP1 EGLN3 EGR3 EHMT1 EIF2AK3 EIF3M EIF4E3 ELK3 ELK4 ELOC ELOVL6 EML6 EMP2 ENOPH1 ENSA ENTPD7 EOMES EPAS1 EPM2A EPS8L1 EPSTI1 EQTN ESRRB ETAA1 ETS1 EXOSC3 EYA1 F11 FABP6 FAF1 FAM124B FAM13B FAM168B FAM180A FAM181A FAM184A FAM216B FAM227A FAM241A FAM47E FAM47E-STBD1 FAT1 FAT2 FAT4 FBN2 FCMR FECH FGFR2 FHL2 FJX1 FNDC3B FNIP1 FNIP2 FOLH1 FOLR3 FOS FOXC1 FOXD4L5 FOXK1 FOXL1 FOXP1 FPR3 FRG1 FRYL FSCN1 FSTL5 FTL FUZ FYN FZD1 FZD6 GALNT2 GALNT5 GAP43 GAPVD1 GATA6 GBE1 GDAP1 GHITM GJA1 GLI3 GLIS3 GLRA1 GLRB GNAL GOLGA6L9 GOLIM4 GOLPH3 GPALPP1 GPATCH2L GPC1 GPHN GPR108 GPR135 GPR149 GPR33 GPR55 GPR87 GRAMD2B GRHL2 GRIK2 GRK4 GRM1 GRN GSDMC GSDME GSS GTF2F2 GTF3C6 GXYLT2 H1-4 H2AC6 H2AC7 H2AC8 H2BC5 H4C3 H4C5 HABP2 HAO2 HAS1 HDAC2 HEATR5A HECTD1 HGF HHAT HIP1 HK2 HMCN1 HMGCR HMOX2 HNMT HNRNPC HOMER3 HRC HS2ST1 HS3ST5 HSDL1 HSPA1A HSPA1B HSPB3 HTR1F HTT ID4 IER3 IFNGR1 IFNGR2 IFT22 IFT43 IFT56 IGF1R IGFBP3 IGSF6 IL16 IL1B IL20RB IL2RB IL33R IL7 ING1 INPP4B INTS8 IPCEF1 IPO8 IQSEC1 IRF2BP2 IRF3 IRS2 ITGA6 ITM2B ITM2C ITPKB JAK2 JAKMIP2 JOSD2 JPH1 KBTBD8 KCNC3 KCNE4 KCNG2 KCNH1 KCNH2 KCNIP4 KCNS2 KCNU1 KCTD1 KCTD4 KCTD8 KDM3A KHSRP KIAA0232 KIAA1217 KIF21A KIN KITLG KLB KLF3 KLHL14 KLK4 KLK5 KNOP1 KNTC1 KRT27 KRT33A KRT80 KRT9 KSR2 LAMA2 LAMB1 LAMB4 LARS1 LBR LBX1 LCORL LDLRAD3 LENG1 LENG8 LENG9 LGALSL LHFPL2 LILRA6 LILRB4 LINGO1 LMAN1 LMNTD1 LRATD2 LRIG1 LRIG2 LRMDA LRP10 LRP1B LRP6 LRRC4C LRRC66 LRRC7 LTBP1 LUC7L2 LUZP2 LXN LY9 LY96 LYPD6 MACF1 MACROH2A1 MAF MAGI3 MALT1 MAMDC2 MAN1A1 MAN2A1 MAP1LC3C MAP3K20 MAP3K4 MAP3K7 MAP7D2 MAPKAP1 MARCKS MAST4 MATCAP1 MBTPS1 MC4R MCC MCM10 MCM8 MCTP2 MDH1 MDH2 MED18 MED20 MED25 MEF2C MEIS1 MEP1A METTL14 METTL17 METTL25 METTL2B METTL3 METTL9 MFSD1 MGA MGAT4C MGME1 MGMT MGP MKLN1 MLF1 MLIP MMD MME MMP13 MMP14 MMP2 MMP28 MMRN1 MMS22L MOB1B MOCOS MOK MORC3 MRGPRX4 MRPL52 MRPS10 MRTFB MSANTD4 MSGN1 MSMB MSX2 MTMR12 MTMR3 MTPN MTSS2 MTTP MTUS1 MUTYH MYCBPAP MYH15 MYL9 MYO1D MYO5A MYOZ2 MYSM1 NAA35 NANOS1 NAP1L1 NARS1 NARS2 NAT1 NAT2 NAV3 NBPF10 NCAPG2 NCF4 NCOA2 NCOA7 NDNF NDRG3 NEDD4 NEDD4L NEK1 NEK11 NEK7 NELL1 NEUROG2 NEXN NFE2L2 NFIB NFXL1 NGLY1 NHLRC2 NID1 NID2 NKX6-1 NLRP12 NMBR NOCT NOMO2 NOSIP NPAS2 NPIPA8 NPL NPNT NPSR1 NPY NQO2 NR1H2 NR2E3 NRCAM NRIP3 NSMCE2 NT5DC1 NTM NTNG1 NTPCR NUMA1 NUP43 NUP54 OGFOD2 OR11H12 OR11H2 OR11H4 OR4E2 OR4Q3 OR5AU1 OR6S1 OR9Q1 ORC3 ORC6 OSBPL2 OSBPL3 OSBPL5 OSGIN1 OSR2 OTOA OTOGL OTUB1 OXA1L P2RY1 PACRG PADI1 PALLD PAMR1 PAPSS2 PAQR9 PARD3 PARP12 PARVA PAWR PCCA PCYT1A PDCD10 PDE1A PDE7B PDGFC PDLIM1 PDPN PDZD2 PDZD8 PDZD9 PDZRN3 PEBP1 PELI1 PER3 PERP PEX2 PHACTR1 PHAF1 PHF2 PHLPP1 PHTF2 PHYHD1 PIGM PIH1D1 PIK3C2G PIK3R1 PIK3R4 PIP4P1 PITPNC1 PKHD1 PKIA PKP2 PLAAT3 PLAC8 PLCG1 PLEKHG3 PLEKHG7 PLEKHM3 PLGLB2 PLPP3 PLXDC2 PLXNA1 PLXNC1 PMAIP1 PMP2 PNKP PNMA8A PNO1 POFUT1 POGK POGLUT3 POLD1 POLK POLR2J2 POTEM POU1F1 POU2F2 PPARG PPARGC1A PPFIA2 PPIAL4C PPIH PPP1R12C PPP1R13L PPP1R3B PPP2R1A PPP3R1 PPP4R2 PPP4R4 PRAG1 PRB2 PRDM14 PRICKLE2 PRIM2 PRKAG2 PRKCG PRKCH PRMT1 PRMT2 PRMT6 PRMT7 PRMT9 PRPS1L1 PRR12 PRR5L PSD3 PSEN2 PSG1 PSG5 PSG8 PSMD3 PTEN PTGDR PTGER2 PTK2 PTN PTP4A2 PTPN13 PTPN4 PTPRE PTPRG PTPRQ PTX3 PWWP2A PWWP3B QTMAN RAB11FIP2 RAB1A RAB2B RAB44 RALBP1 RANBP6 RAPGEF1 RAPGEF5 RARRES1 RASA3 RASSF2 RASSF9 RCN1 RCN3 RCOR3 RDH10 RDH13 REM2 RETREG1 REV3L RFPL4B RGMA RGMB RGS12 RGS17 RGS2 RHBDD2 RHOBTB1 RIMS1 RIN3 RIOK3 RIOX1 RNASE10 RNASE2 RNASE3 RNASE7 RNASE9 ROBO1 ROBO2 ROPN1B RPA4 RPF2 RPL13A RPL15 RPL7 RPS15A RPS9 RPTOR RRAS RSL24D1 RSPH14 RTN4 RTP4 RTRAF RUFY3 RUNX2 RYBP SACK1B SALL1 SAMD4A SAMD5 SAMD8 SAMSN1 SCAF1 SCARB2 SCG5 SCHIP1 SCNN1A SDK1 SDR9C7 SEC11C SEC16B SEC23B SEC61A1 SEC61A2 SEMA3A SEMA3C SEMA3F SEMA4D SEMA6D SENP5 SEPTIN9 SERP2 SERPINA10 SERPINA2 SERPINA6 SERPINB1 SERPINB6 SERPINB7 SERPINC1 SERTAD2 SETD2 SETD3 SGK1 SGPP1 SH2D3A SH3BP5 SH3GLB2 SH3RF1 SHF SHH SHQ1 SIGLEC14 SKP2 SLAMF1 SLAMF6 SLC10A6 SLC11A2 SLC14A1 SLC16A10 SLC1A2 SLC1A3 SLC1A4 SLC20A2 SLC22A16 SLC24A1 SLC25A4 SLC25A45 SLC35F2 SLC35G5 SLC38A8 SLC39A10 SLC39A11 SLC5A11 SLC60A2 SLC7A7 SLC9A9 SLCO5A1 SLFN14 SMAD3 SMG1 SMIM19 SMIM31 SNRK SNRNP70 SORBS1 SORBS2 SORL1 SOX6 SPACA3 SPATA24 SPATS2L SPCS3 SPIDR SPINK1 SPOPL SPPL2A SPRED2 SPSB1 SRGAP1 SRRM3 SRSF10 SSBP2 SSPN ST3GAL4 STARD4 STAU2 STBD1 STK32A STK38 STMN2 STOX2 STPG4 SUB1 SUN2 SUPT16H SUPT20HL2 SUPT3H SUSD4 SYK SYT1 SYT16 SYT2 SYTL2 SYTL3 TAC1 TACC2 TACSTD2 TAF15 TAF1B TAF1C TAF8 TAOK3 TAS2R1 TBC1D17 TBC1D19 TBC1D3H TBC1D7 TBX18 TBX2 TCF7L2 TCP11 TENM4 TEP1 TERF1 TEX264 TEX35 TFEB TGFB3 TGFBR3 THNSL2 THSD7B TIFA TINAG TINAGL1 TIPARP TLE1 TLL1 TLR1 TLR10 TLX3 TM9SF2 TMCC1 TMEM117 TMEM185A TMEM192 TMEM72 TMEM80 TMEM98 TMTC2 TNFAIP3 TNFSF10 TNFSF15 TNFSF9 TNK2 TNRC6A TNS3 TP53AIP1 TPP2 TPTE TRAF3IP2 TRAF4 TRAK1 TRAM1 TRAPPC9 TRIB3 TRIM29 TRIP12 TRPA1 TRPS1 TSEN34 TSPYL1 TSPYL4 TTC1 TTC29 TTLL5 TUBB6 TUT4 TWIST1 TXLNA TXNDC2 UBA5 UBAP1 UBE2V2 UBE2W UBE3D UBE4B UBN2 UFM1 UGCG UGDH UGP2 UNC5D UPP1 USP3 USP31 USP49 VANGL2 VAPB VAV1 VGLL3 VGLL4 VPS37B VPS54 VRK3 VSNL1 VWA5B1 WARS2 WDFY1 WDFY2 WDPCP WDR5B WNT4 WRNIP1 WSB2 WT1 WWOX WWP1 WWTR1 XDH XKR9 XRCC4 XYLT1 XYLT2 YIPF5 YPEL1 YWHAQ ZAP70 ZBED2 ZBTB38 ZC2HC1A ZC3H11D ZC3H15 ZCCHC14 ZFAT ZMAT3 ZMYM2 ZMYND11 ZNF175 ZNF219 ZNF232 ZNF320 ZNF347 ZNF350 ZNF395 ZNF407 ZNF462 ZNF468 ZNF518B ZNF532 ZNF57 ZNF577 ZNF595 ZNF611 ZNF613 ZNF615 ZNF616 ZNF665 ZNF704 ZNF706 ZNF714 ZNF717 ZNF718 ZNF761 ZNF808 ZNF816 ZNF83 ZNF841 ZNF845 ZPBP2 ZYX

Column: cdd201710x15.xlsx-Sheet1-P63_Peaks_24_h_Treated
Caption: Click here for additional data file
Genes (1965): AASS ABCC3 ABCC4 ABCD2 ABCE1 ABCG1 ABHD17B ABHD17C ABHD2 ABI3BP ABRA ABTB3 ACER3 ACKR2 ACKR4 ACOD1 ACOT11 ACOT7 ACSBG1 ACSL4 ACTR3 ACVR2A ADAM17 ADAMTS18 ADAMTS20 ADAMTS5 ADAMTSL1 ADAT2 ADGRF3 ADGRG1 ADGRL2 ADGRL4 ADH7 AEN AFAP1 AFF3 AGBL4 AGMO AGO4 AGPAT4 AGPS AGR3 AHCTF1 AICDA AKAP13 AKAP7 AKT2 AKT3 AKTIP ALAS1 ALDH1L2 ALDH3B1 ALDH4A1 ALG10 ALG10B ALG14 ALG5 ALKAL1 ALPK3 ALPP ALS2CL AMIGO2 AMMECR1 ANK3 ANKHD1 ANKRD2 ANKRD20A1 ANKRD33B ANKRD35 ANKRD36 ANKRD40 ANKRD50 ANKS1A ANKUB1 ANO10 ANO3 ANO4 ANPEP ANXA11 ANXA2 ANXA3 ANXA8L1 APBB3 APLF APOBEC4 APOD APOL5 APPL2 ARB2A AREG ARG2 ARGFX ARHGAP15 ARHGAP19 ARHGAP21 ARHGAP30 ARHGAP42 ARHGEF10L ARHGEF18 ARHGEF28 ARHGEF35 ARID3B ARID4B ARID5A ARK2N ARL4C ARL6 ARL8B ARMC5 ARMC8 ARMH1 ARMH4 ARNT2 ARPC5 ARPP21 ARTN ASB12 ASB2 ASF1A ASS1 ASTN2 ASXL3 ATAD1 ATAD2 ATAD2B ATF1 ATF2 ATG10 ATP11C ATP1A2 ATP5MC3 ATP6V0A1 ATP6V0A4 ATP6V0D1 ATP6V1D ATP7B ATXN1 ATXN10 ATXN7L1 AUH AVPI1 AXIN2 AZI2 B3GLCT B3GNT2 B3GNT3 B3GNT4 B3GNT5 B3GNT6 BANK1 BARX1 BARX2 BCAS4 BCHE BCL11B BCL2 BCL2A1 BCL6 BCL7A BCO2 BDH1 BDNF BDP1 BEND2 BEND5 BFSP1 BHMT BICD2 BLID BLMH BLTP3A BMAL1 BMP3 BMP8B BNC1 BPIFB4 BPNT2 BRAT1 BRSK1 BST2 BTAF1 BTBD1 BTBD16 BTBD3 BTG3 BTRC C10orf105 C11orf42 C11orf52 C11orf58 C11orf87 C12orf42 C12orf75 C14orf132 C15orf40 C18orf32 C18orf54 C1D C1orf185 C20orf203 C2CD4B C2CD5 C3AR1 C6orf118 C7orf25 C9orf85 CA12 CABIN1 CABLES1 CABYR CACHD1 CACNA1D CACNA1E CADM2 CALR CAMK2B CAMSAP3 CAMTA1 CAP2 CAPRIN1 CAPS2 CARD14 CARD18 CARD19 CASP8 CAVIN1 CBLL2 CBLN1 CCBE1 CCDC117 CCDC12 CCDC125 CCDC141 CCDC167 CCDC177 CCDC196 CCDC197 CCDC33 CCDC34 CCDC6 CCDC93 CCDC9B CCKBR CCL20 CCM2 CCNA1 CCNB1 CCNE2 CCNL1 CCNT1 CCR7 CCSAP CCZ1B CD180 CD276 CD47 CD9 CD93 CDC42BPA CDC50B CDCA7 CDH16 CDH17 CDH18 CDH24 CDH26 CDH4 CDH9 CDIP1 CDK16 CDK17 CDK7 CDKAL1 CDKN2B CDS1 CDS2 CEBPA CEBPD CECR2 CELSR1 CEMIP CEMIP2 CENPP CEP128 CEP135 CEP41 CEP57 CERKL CES2 CFAP144 CFAP161 CFAP184 CFAP20DC CFAP299 CFAP418 CHD9 CHGA CHL1 CHN1 CHP2 CHPT1 CHRNA1 CHRNA9 CHST10 CHST11 CHST15 CHSY1 CHSY3 CHURC1 CHURC1-FNTB CIB2 CKAP4 CKAP5 CLCN4 CLCN5 CLDN17 CLDN18 CLDN24 CLDN25 CLEC2A CLEC4E CLK3 CLN5 CLOCK CLSTN1 CLTC CLXN CLYBL CMTR1 CNBP CNGA3 CNOT6L CNST CNTN1 CNTRL COA3 COG8 COL11A1 COL12A1 COL25A1 COL4A3 COL4A6 COL6A3 COL7A1 COL8A2 COL9A2 COLGALT1 COMMD9 COX4I2 COX7B COX7B2 COX8C COXFA4 CPA6 CPD CPEB3 CPN1 CPNE8 CPQ CPXCR1 CR1L CRABP1 CREB5 CRIM1 CRIPT CRISP3 CROCC CRTC3 CRY1 CRYBG2 CRYBG3 CSMD1 CSNK1G3 CSNK2A1 CSRNP2 CSRNP3 CSRP2 CSTF2T CTBP1 CTDSP2 CTNNA2 CTNNB1 CTR9 CTRB2 CTSB CTSH CTTNBP2NL CTXND1 CUX1 CUX2 CWC22 CWF19L1 CXCL13 CYFIP1 CYP11A1 CYP26B1 CYP2D7 CYP2J2 CYP3A4 CYSLTR1 CYTH3 DACH1 DAPL1 DAZAP2 DBR1 DCDC1 DCLK2 DCLK3 DCTN1 DCUN1D1 DCUN1D4 DDR1 DDR2 DDX10 DDX18 DDX23 DDX25 DDX52 DDX59 DECR1 DET1 DGCR6L DGKI DHRS2 DISP2 DIXDC1 DLG1 DLG5 DLGAP4 DMAC1 DMAP1 DMBT1 DMRTA2 DNAAF11 DNAAF3 DNAH11 DNAH5 DNAJA4 DNAJB2 DNAJB5 DNAJC5 DNAJC7 DNASE2 DNER DNMBP DNMT3B DOCK1 DOK7 DPF1 DPH7 DPP9 DPY19L4 DPYS DRAM1 DSC3 DSE DSEL DSG1 DSG3 DSP DTD1 DTD2 DTNA DTNBP1 DTX2 DUSP10 DUSP14 DUSP16 DUSP23 DYDC2 DYM DYNC2I1 DYRK1A DYRK2 DZANK1 DZIP1L E2F2 E2F7 EAF1 EAF2 EBF2 ECM2 EDAR EDN2 EEA1 EFNA5 EFR3A EGF EGFL7 EGFR EGLN3 EHMT1 EID3 EIF1AX EIF2AK1 EIF2S1 EIF2S3 EIF3J EIF4E EIF4EBP3 EIF4G3 ELF3 ELP3 EMB EMILIN1 EMILIN3 EML4 EMP2 ENO4 EPB41 EPC1 EPGN EPHA3 EPHA4 EPN3 EQTN ERBB4 ERBIN ERC1 ERCC4 ERCC6L EREG ERI3 ERICH1 ERLIN1 ERN1 ERRFI1 ERVV-1 ESF1 ESR1 ESR2 ESRP1 ESX1 ESYT2 ETF1 ETFA ETNK1 ETS1 ETV3 ETV5 ETV6 EVA1A EVI5L EXOC1 EXOSC1 EXT1 EYA2 F2RL3 F3 F5 FAAH FABP5 FABP6 FADS6 FAF1 FAH FAM110C FAM120A FAM120AOS FAM120C FAM133B FAM13C FAM156A FAM156B FAM163B FAM181A FAM184A FAM193A FAM220A FAM53A FAM76B FAM8A1 FARS2 FARSA FAT3 FAXDC2 FBP1 FBXL3 FBXO11 FBXO15 FBXO28 FBXO32 FBXO33 FBXO47 FBXW2 FBXW7 FCHO1 FDX1 FEM1A FER1L6 FERRY3 FGD2 FGD3 FGF19 FGFR2 FGFR3 FGFRL1 FGGY FHIP1A FHIP1B FHOD3 FIGN FIGNL1 FIZ1 FLNB FLOT2 FLRT1 FLRT3 FLT3LG FNDC3A FNTB FOLH1 FOXI3 FOXJ2 FOXK1 FOXP1 FOXP2 FOXQ1 FPR2 FPR3 FRAS1 FRAT2 FREM1 FRK FRMD6 FRYL FSBP FSD2 FSIP2 FSTL4 FTO FUT8 FUT9 FXYD4 FYB1 G6PC1 GABRR3 GADD45A GADL1 GAGE2A GAGE2B GAGE7 GALNT18 GALNT2 GANC GAP43 GAR1 GARIN2 GARNL3 GBE1 GCDH GCOM1 GDA GDE1 GDF6 GDPD4 GEM GET3 GFI1 GINS3 GINS4 GIPC2 GJB6 GKN2 GLA GLI3 GLOD4 GLOD5 GLS GLTP GLTPD2 GMDS GMPR GNG4 GNPDA2 GOLGA6A GOLGA6L4 GOLGB1 GPC5 GPHN GPR141 GPR149 GPR151 GPR155 GPR33 GPR87 GPRC5C GPX2 GRB2 GRHL2 GRIK4 GRIP2 GRK3 GSG1 GSN GTF2A1L GTF2H2C GTF2H2C_2 GXYLT1 GYPA HADH HAO2 HAS1 HAS2 HAS3 HBE1 HBEGF HBP1 HCFC2 HDAC6 HDGFL1 HDGFL3 HECA HECTD1 HELZ HFM1 HGSNAT HHAT HHLA1 HIF1A HILPDA HIVEP2 HJURP HJV HK1 HLA-DOA HMG20A HMHB1 HNF1B HNRNPA3 HOGA1 HOMER2 HOOK3 HOXA1 HOXB6 HOXD11 HOXD8 HPF1 HRAS HRH4 HROB HSD3B1 HSPA2 HSPB9 HSPBP1 HSPG2 HSPH1 HTRA1 HUWE1 HYKK IARS1 IBTK ICA1 IDH3A IFNG IFNGR1 IFT70A IGF1 IGF1R IGFBP2 IGFBP3 IGFBP4 IGFBP5 IKBKE IL16 IL18 IL19 IL1R2 IL20RB IL2RB IL34 ILDR1 IMMP2L IMPA2 INA INAVA INHBA INIP INKA1 INO80B INPP4A INPP4B INSIG1 INSIG2 INTS8 IP6K2 IPCEF1 IPPK IQCB1 IRAK2 IREB2 ISL2 ISOC2 ISX ITGA6 ITGAM ITGB1 ITGB4 ITM2B ITSN2 IVD JAG1 JARID2 JMJD7 JUNB JUP KANSL2 KARS1 KAT2B KAZN KCNAB2 KCNC1 KCNC2 KCND3 KCNIP1 KCNJ2 KCNJ6 KCNQ3 KCNV1 KCTD12 KDELR3 KDM3A KDM4C KDR KGD4 KIAA0319L KICS2 KIF13A KIF16B KIF21A KIF23 KIF2B KIF7 KIT KITLG KLF12 KLF6 KLHL14 KLHL25 KLHL29 KLHL31 KLHL32 KLHL38 KMT5C KNSTRN KRABD4 KRCC1 KRT23 KRT24 KRT33A KRT76 KRTAP19-8 KRTAP2-1 KRTAP2-3 KRTAP29-1 KRTAP4-12 KRTAP4-6 KRTAP4-8 KRTAP4-9 KRTAP9-2 KRTAP9-8 LACC1 LAMA1 LAMA2 LAMC1 LAMC2 LAMP1 LAMP2 LAPTM4B LAX1 LDB1 LDLRAP1 LETMD1 LGALS3 LHCGR LHFPL7 LHPP LIG4 LINGO2 LIPG LITAF LIX1L LMAN2L LMNA LMNTD1 LMO3 LMO7 LMTK2 LNPK LONRF2 LPAR6 LPIN2 LPP LRIG1 LRP11 LRP1B LRRC1 LRRC37A2 LRRC3B LRRC3C LRRC4 LRRC43 LRRC49 LRRC75A LRRC8B LRRFIP1 LRRFIP2 LRRK2 LRRN3 LTA4H LTBP1 LTV1 LUC7L2 LUC7L3 LUZP1 LUZP2 LYLDT1 LYPD1 LYPLAL1 MAB21L2 MACF1 MACROD2 MAF MAGT1 MANBAL MANF MAP1LC3B2 MAP2K7 MAP3K1 MAP3K4 MAP3K5 MAP4K4 MAPK10 MAPK8IP3 MAPRE2 MARK2 MARVELD2 MAS1 MAST1 MAST4 MATN2 MAX MBIP MBP MCFD2 MCU MCUB MDFI MDGA1 MDN1 MECOM MED11 MESD MESP1 MESP2 MET METTL13 METTL21C METTL27 METTL2B METTL4 METTL9 MEX3B MFSD6 MGME1 MICALL2 MIMS2 MINAR1 MLXIP MMADHC MMP12 MMP20 MMS19 MMS22L MN1 MNMIP1 MOB1A MOGAT2 MON1B MORC2 MORF4L1 MOV10L1 MPDZ MPEG1 MPHOSPH6 MPP7 MRAS MRPL1 MRPL15 MRPL33 MRPL41 MRPL46 MRPS27 MSH2 MSH6 MT1HL1 MT4 MTAP MTCL1 MTDH MTERF2 MTHFD1 MTHFD1L MTHFD2 MTMR2 MTNR1B MTSS1 MTUS1 MTX2 MUC19 MUSK MVB12A MXRA5 MYBPC1 MYCBP2 MYCBPAP MYL10 MYL12A MYL12B MYO18B MYO19 MYO1B MYO7A MYOM1 MYOM3 MZF1 N4BP1 N4BP2L1 N4BP3 NAIP NARS2 NAV2 NAV3 NAXD NBEA NBN NCAPG2 NCF2 NCK2 NCOA7 NCOR2 NCR3 NDFIP2 NDUFAF5 NDUFAF6 NDUFB7 NDUFB9 NECAB1 NECTIN3 NEDD4 NEDD4L NEK1 NES NFASC NFATC3 NFE2L3 NFIA NFIL3 NFKB1 NFKBIA NFKBIZ NFYB NHLH2 NHSL3 NINJ1 NIPA1 NIPA2 NISCH NKIRAS2 NKX1-1 NKX6-2 NLN NMD3 NME9 NMNAT2 NMT1 NOCT NOL4 NOL8 NOSIP NPAS2 NPBWR1 NPNT NR1H3 NR2F2 NR3C1 NR3C2 NRBF2 NRG4 NRIP1 NRN1 NRP2 NRSN1 NRXN1 NSG1 NSMF NSRP1 NT5C1B NT5DC3 NTAQ1 NTRK2 NUAK1 NUBPL NUDCD1 NUDT22 NUDT7 NUP153 NUPR1 NWD1 NXN NXT1 NXT2 OC90 OCLN OGN OGT OIT3 OLA1 OLFML3 OMD OR13F1 OR4D9 OR51B4 OR52H1 OR5K3 ORC5 ORM1 OSBPL1A OSBPL6 OSBPL9 OSGIN1 OSGIN2 OSMR OSTN OTOGL OTOP3 OTOR OTULINL OVOL2 P2RY2 P3H2 P4HA1 P4HA2 PACRG PADI4 PAK2 PAK6 PALS1 PAPSS1 PAQR5 PARD3 PARD6G PARP15 PARP8 PARPBP PARVA PAX2 PAX8 PBOV1 PBX1 PCCA PCCB PCDH11X PCDH15 PCDH17 PCDH18 PCDH19 PCDH7 PCMTD2 PCSK5 PDCD6IP PDCL2 PDCL3 PDE11A PDE4D PDE7A PDE8A PDE9A PDGFB PDLIM1 PDP1 PDP2 PDZRN4 PEAK1 PEDS1 PEF1 PELO PERP PEX26 PEX3 PEX5L PEX6 PEX7 PFDN1 PFKP PGAM1 PGAM5 PGBD5 PGLS PGLYRP3 PHACTR2 PHF11 PHF13 PHF14 PHF2 PHF20L1 PHLDA1 PHYKPL PI4K2A PIAS3 PIBF1 PIEZO1 PIGF PIGH PIGN PIK3R1 PIM1 PITPNM3 PITRM1 PIWIL1 PJA1 PKM PKNOX2 PKP1 PKP2 PLA2G4A PLA2G4C PLA2G4D PLA2G4E PLA2G4F PLAAT1 PLAC1 PLAC9 PLAGL1 PLAU PLCB2 PLCB4 PLCZ1 PLEK2 PLEKHA1 PLEKHA3 PLEKHA6 PLEKHF2 PLEKHG3 PLEKHG7 PLK2 PLPP1 PLPP3 PLSCR4 PLXDC2 PLXNA2 PLXNB1 PLXNC1 PMCH PNKD POLA1 POLI POLR2D POLR3B POLR3E POLR3GL POMK POP1 POTEA POTEB2 POTEG POU1F1 POU2AF1 POU3F4 POU4F1 PPARG PPARGC1A PPARGC1B PPCDC PPFIBP1 PPHLN1 PPP1R14C PPP1R2 PPP1R36 PPP1R3A PPP1R3F PPP1R3G PPP1R9A PPP2CA PPP2R1A PPP2R3A PPP2R5E PPP6R1 PPT1 PRAG1 PRCP PRDM1 PRDM14 PRDM4 PRELID3A PREP PRICKLE1 PRICKLE3 PRKCE PRKCH PRKG2 PRKRA PRMT6 PRODH PROSER1 PRPF18 PRPS2 PRR16 PRR20A PRR20B PRR20C PRR20D PRRC2C PRSS38 PRSS50 PRSS54 PRXL2A PSAP PSMA6 PSMC1 PSMD10 PSMG1 PSPH PTCD2 PTGER4 PTGES PTGFRN PTHLH PTMA PTPDC1 PTPRD PTPRH PTPRK PTPRM PTPRQ PUM1 PWWP3B PXDNL PXN QDPR QKI RAB10 RAB14 RAB40C RAB4A RAB5C RABGAP1 RAC1 RAD23A RAD23B RAD51B RAD54B RAET1E RAET1G RAET1L RAMAC RANBP3L RAPGEF2 RARB RASA2 RASGRF1 RASL11B RASSF6 RASSF9 RBFOX2 RBL2 RBM12B RBM24 RBM26 RBM33 RBM38 RBM43 RBM45 RBM8A RBMS1 RBMS3 RCAN1 RCC2 RD3 RDH10 RDH11 REDIC1 REEP3 RELCH RELL1 RETREG1 RFFL RFPL4A RFX6 RFX7 RGL1 RGMA RGPD1 RGPD2 RGPD5 RGS2 RHEX RHOQ RIBC1 RIC8B RICTOR RIMKLB RIMS1 RIN2 RIOX2 RIPK2 RIPOR2 RLF RNASE12 RND1 RND3 RNF11 RNF122 RNF128 RNF152 RNF212 RNPEP ROBO1 ROBO2 ROGDI ROR2 RP2 RPL17 RPL28 RPL37A RPLP1 RPS17 RPS5 RPS6KA3 RRBP1 RREB1 RRM1 RRP12 RSL24D1 RSRC1 RTL3 RTN2 RTTN RUMY3 RUNX1 RUNX1T1 RYBP RYR3 S100A7 S100B SARAF SASH1 SATB1 SAXO2 SBK2 SBK3 SCAF8 SCAND3 SCAPER SCCPDH SCEL SCFD2 SCN2A SCN9A SDAD1 SDC2 SDHD SDK1 SDK2 SDR42E1 SEC11A SEC14L2 SEC23B SEC24B SEL1L2 SELENOW SEMA3D SEMA6D SERF1A SERF1B SERP2 SERPINB12 SESN3 SESTD1 SF3B5 SFN SFPQ SFTPD SGCD SGPP1 SH3GL3 SH3RF1 SH3TC1 SHB SHISA7 SHISA9 SHOX2 SHQ1 SIPA1L2 SIPA1L3 SIRPA SKIC8 SLBP SLC12A4 SLC14A1 SLC15A2 SLC15A5 SLC16A2 SLC16A7 SLC1A7 SLC20A2 SLC24A2 SLC24A3 SLC25A28 SLC25A42 SLC25A45 SLC26A7 SLC27A1 SLC27A5 SLC28A1 SLC28A3 SLC29A3 SLC2A12 SLC2A13 SLC2A8 SLC30A5 SLC35A4 SLC37A2 SLC38A4 SLC39A10 SLC39A11 SLC41A2 SLC47A2 SLC4A3 SLC4A5 SLC5A8 SLC6A4 SLC7A2 SLC8A1 SLC9A7 SLC9A9 SLCO3A1 SLF2 SLIT2 SLITRK1 SLITRK3 SLX4 SMAD2 SMAD7 SMAD9 SMAGP SMAP2 SMARCAD1 SMG6 SMG7 SMIM15 SMIM21 SMIM26 SMN1 SMOC2 SMPD1 SMS SMYD1 SMYD3 SNAP23 SNCAIP SND1 SNN SNRK SNRNP40 SNTB1 SNTB2 SNX29 SNX9 SOCS5 SOD3 SORCS1 SOS1 SOWAHA SOWAHB SOX14 SOX5 SP3 SP9 SPANXN2 SPARC SPART SPATA18 SPATA20 SPATS2L SPCS3 SPG11 SPIC SPIDR SPIN4 SPINK5 SPINT2 SPMIP9 SPOCK3 SPON2 SPRED2 SPRR4 SPRY2 SPTB SPTBN2 SPTLC1 SPTLC3 SRD5A3 SRGAP1 SRP19 SRPX2 SS18 SSH1 SSPN SSR3 ST6GAL1 ST6GALNAC2 ST8SIA1 STAB2 STAC STAM STARD13 STARD5 STARD9 STAT3 STK38L STMN4 STON1-GTF2A1L STON2 STOX2 STRA6 STT3B STX11 STXBP2 SULF2 SUPT20HL1 SUSD5 SUSD6 SVIL SYCE1L SYCP3 SYK SYN3 SYNDIG1 SYNE2 SYNGR1 SYNJ2 SYT5 SYTL3 TAC3 TACC1 TAF1B TAF4 TANC1 TANGO6 TANK TARS1 TASP1 TBC1D1 TBC1D2B TBC1D3C TBC1D4 TBC1D8B TBCD TBPL2 TBX4 TCF4 TCF7 TCP11 TCP11L2 TDG TENM4 TENT5A TERB2 TERF2 TESPA1 TET2 TEX101 TFCP2 TFCP2L1 TFG TFPI2 TG TGFBI TGFBR2 TGFBR3 TGIF1 TGOLN2 THADA THEMIS THNSL2 THRSP TIAM1 TIAM2 TICRR TIGD4 TIMM44 TIPARP TJP2 TLCD3A TLE3 TLL1 TM6SF1 TMC1 TMC3 TMC7 TMCO2 TMCO5A TMCO6 TMEM117 TMEM121 TMEM135 TMEM154 TMEM165 TMEM185B TMEM200A TMEM204 TMEM221 TMEM229A TMEM242 TMEM250 TMEM254 TMEM263 TMEM266 TMEM38B TMEM52B TMEM53 TMEM64 TMEM65 TMEM67 TMEM87A TMEM87B TMIGD1 TMTC3 TMX1 TMX3 TNC TNFSF11 TNFSF15 TNFSF18 TNFSF8 TNP1 TNPO2 TNS3 TOMM34 TOMM6 TPBG TPD52 TPM1 TPST2 TRAK1 TRAPPC13 TRIM14 TRIM22 TRIM28 TRIM29 TRIM34 TRIM5 TRIM6 TRIM69 TRIP13 TRIQK TRIR TRMT11 TRPC1 TRPC6 TRPV2 TRPV4 TSC1 TSC22D3 TSG101 TSKU TSPAN2 TSPAN3 TSPAN9 TSPYL1 TSPYL4 TSPYL5 TTC14 TTC39C TTK TTLL9 TULP4 TXNIP TXNL1 TXNRD1 TYW2 U2AF2 UBA1 UBAC1 UBAP2 UBASH3B UBB UBE2L3 UBE2S UBE3B UBE3D UBE4B UCHL3 ULBP2 ULBP3 UMPS UNC45A UNC5D UQCRB USP11 USP25 USP3 USP31 USP40 USP42 USP46 USP47 USP6NL USP7 UTP11 UTP20 UTRN UVSSA VCF1 VCF2 VDAC1 VEGFC VIPR2 VIRMA VPS35 VPS37B VPS4A VRK2 VSIG1 VTI1B VWA8 VWC2 WASHC3 WBP1 WDR26 WDR54 WDR7 WDR89 WEE2 WHAMM WHRN WIF1 WIPF1 WIPI1 WLS WNK2 WNT3A WNT7A WSCD1 WSCD2 WT1 WWOX XAB2 XYLT1 YKT6 ZBBX ZBTB10 ZBTB16 ZBTB25 ZBTB45 ZBTB7C ZC2HC1B ZC3H12C ZC3H14 ZCCHC2 ZFAND3 ZFAND6 ZFP3 ZFP69B ZFX ZFYVE16 ZFYVE26 ZFYVE27 ZHX1 ZIK1 ZMPSTE24 ZMYM2 ZMYM4 ZMYND19 ZNF132 ZNF133 ZNF160 ZNF17 ZNF211 ZNF230 ZNF256 ZNF274 ZNF304 ZNF319 ZNF324 ZNF324B ZNF326 ZNF329 ZNF347 ZNF350 ZNF366 ZNF385B ZNF416 ZNF417 ZNF419 ZNF444 ZNF446 ZNF460 ZNF471 ZNF484 ZNF497 ZNF524 ZNF530 ZNF532 ZNF543 ZNF548 ZNF549 ZNF550 ZNF551 ZNF552 ZNF581 ZNF583 ZNF584 ZNF587 ZNF606 ZNF608 ZNF609 ZNF613 ZNF615 ZNF616 ZNF621 ZNF628 ZNF649 ZNF655 ZNF665 ZNF678 ZNF684 ZNF699 ZNF705A ZNF710 ZNF716 ZNF74 ZNF749 ZNF761 ZNF765 ZNF770 ZNF772 ZNF773 ZNF776 ZNF784 ZNF787 ZNF8 ZNF805 ZNF81 ZNF814 ZNF816 ZNF837 ZNF841 ZNF845 ZP2 ZP4 ZPLD1 ZSCAN10 ZSCAN12 ZSCAN18 ZSCAN2 ZSCAN22 ZSCAN23 ZSCAN25 ZSCAN4 ZSCAN5A ZSWIM6 ZXDA ZXDB

Column: cdd201710x15.xlsx-Sheet1-Choi_P63_KD
Caption: Click here for additional data file
Genes (38): ADA CCNA2 CCNB1 CCNG1 CD82 CDK6 CKS2 CSTA CXCL8 F3 GFI1 HBEGF IGFBP3 IGFBP6 IL1B IL1RAP ITGA3 KIF23 KRT1 KRT14 KRT6C LYN MYC PLAU PMAIP1 PRNP PTHLH PTPN12 RAC2 S100A4 S100A7 S100A8 SERPINB2 SERPINE1 SFN SH2B3 TNC XPC

Column: cdd201710x15.xlsx-Sheet1-2_common_elements_in_basal_and_P63_C24
Caption: Click here for additional data file
Genes (13): CCNB1 F3 GFI1 HBEGF IGFBP3 IL1B KIF23 PLAU PMAIP1 PTHLH S100A7 SFN TNC
